Paper: PMC7381668
Gene lists read by software from the paper's tables and supplementary files (Rummagene). Names were converted to human gene symbols, whatever the organism studied; row order is not kept.

Column: 41389_2020_253_MOESM1_ESM.docx-0-Target
Caption: proton leakage (d) were determined by measuring OCR (pmoles/min/105 cells) as described in Figure **S1**  Supplementary informations
Genes (10): BNIP3 POU5F1 ENO1 VDAC1 CDK6 HK2 CDK4 SLC2A1 GAPDH PKM
